Paper: PMC12032209
Source: Rummagene, which extracts columns of genes from supplementary tables. Genes are given as human symbols even where the study used another organism, and not in the table's order.

Column: 41419_2025_7672_MOESM11_ESM.docx-0-target_gene
Genes (5): ACTB, CD44, KLF4, PROM1, SOX2
